Paper: PMC11488320
Gene lists read by software from the paper's tables and supplementary files (Rummagene). Names were converted to human gene symbols, whatever the organism studied; row order is not kept.

Column: JCH-26-1024.nxml-TABLE_2-Target
Genes (18): BCL2 STAT3 PTGS2 ESR1 EGFR ALB NFKB1 AKT1 CASP3 SIRT1 PPARG SRC MMP9 CTNNB1 MAPK3 GAPDH JUN HIF1A

Column: JCH-26-1024-s001.docx-0-Gene
Genes (9): STAT3 CCND1 HRAS SRC MAPK3 AKT1 MAPK1 EGFR NFKB1
